Paper: PMC9636150
Gene lists read by software from the paper's tables and supplementary files (Rummagene). Names were converted to human gene symbols, whatever the organism studied; row order is not kept.

Column: 41467_2022_34366_MOESM16_ESM.xlsx-Fig_5j-Fig_5j; 41467_2022_34366_MOESM16_ESM.xlsx-Fig_5k-Fig_5k
Genes (7): ACTN2, MYOM1, NKX2-5, RBM20, MYL2, SCN3B, GATA4
